Paper: PMC9822106 (part 121 of 178)
Source: Rummagene, which extracts columns of genes from supplementary tables. Genes are given as human symbols even where the study used another organism, and not in the table's order.

Column: pcbi.1010761.s009.xlsx-Epi_GEMs-V4929
Genes (44): RPS3, PHLDA1, RBSN, TTC22, PTGS1, GPM6B, RUNX2, EPG5, LPCAT2, TGFBRAP1, TSC22D2, CTSB, HEATR5B, C1orf162, SHLD2, RFXAP, WNT5A, MMP2, SFI1, NUP43, ARMH3, MMS22L, PNP, DOCK9, CDKN3, MPZL2, ARSD, SCGB3A1, TWIST2, RTKN2, PRKCQ, ZKSCAN3, KYAT1, ST3GAL5, ANKRD36B, TCF7, ASRGL1, KRT13, ZNF12, PRSS23, ZDHHC18, ARID3B, LRIG2, CTSG

Column: pcbi.1010761.s009.xlsx-Epi_GEMs-V4930
Genes (42): MNMIP1, GNLY, MXD1, NPW, CPEB2, MAPK8IP3, C1orf174, ATP1B3, KMT2D, OCLN, BCL2L14, OTULIN, PTAFR, ZNF816, USP38, AGAP4, B3GNT2, HSF4, ENHO, TRAPPC14, WDR5B, TMEM170B, LAMP3, JAZF1, CAVIN2, CRISPLD2, KDM6A, ABCA2, GALNT2, KLHDC7B, P2RY10, C17orf67, C3AR1, SIRPA, TENT5C, DDX51, PRKCA, ZFP91, LEMD3, ZNF775, RIPK2, TRUB1

Column: pcbi.1010761.s009.xlsx-Epi_GEMs-V4931
Genes (39): ZNF155, ZNF517, CLDN14, IER5, GNG11, PTPRN2, ACKR3, PTBP2, NOTCH3, NAMPT, JADE1, ASB7, MYO1F, HEATR5B, ZNF397, LRCH3, MORN3, ZNF891, HBA1, CDHR3, S100A6, BDKRB2, MTMR11, GPS2, AHNAK2, SPNS3, CDKN2A, RIPK3, MUCL1, DIAPH2, MAN1C1, CCNT1, RAMP1, SOBP, GAK, FXYD3, PCYT1A, USP6, TRIP12

Column: pcbi.1010761.s009.xlsx-Epi_GEMs-V4932
Genes (43): TRIM66, PIK3CD, SNX20, ERAP1, GCSAM, MAPDA, PDS5B, SETD1A, ELN, RIF1, ABCB10, RASGRP3, MCOLN1, AGER, FAM24B, BATF, S100B, MLLT6, PROSER1, CCL4, MBD5, SLC25A35, RAP2C, KRT8, C21orf91, KIAA1328, NBPF10, ZBED2, NKG7, PLXNC1, CYB561D2, BCAS1, GPAT4, MSLN, MAN2A2, COA6, CARMIL2, ZFAT, NPIPA1, DDIT4, PTHLH, CREBZF, MTMR6

Column: pcbi.1010761.s009.xlsx-Epi_GEMs-V4933
Genes (42): MGLL, PTPRO, GNG8, KCTD21, LUM, BCL2L11, SYK, EID2B, GADD45A, SOX4, KMT2D, MARCKS, SAMD3, PLAGL1, RAB3GAP2, EREG, NAIF1, CCNG2, SLFN12L, ST8SIA1, MTMR6, PABIR3, DIP2A, SC5D, SATB1, SLPI, CSF3, PMS1, ZNF263, EPS8L1, THBS1, ZCCHC24, ZNF747, EMB, LIPT2, FGD3, LOXL1, CHD1L, ADAM15, RASSF4, FAM110A, CXCL3

Column: pcbi.1010761.s009.xlsx-Epi_GEMs-V4934
Genes (45): ANK3, WDFY4, VPS37B, SLC9A8, D2HGDH, GCH1, ATP6V0A2, TNFRSF10D, THY1, PARP8, DHX58, KIAA1328, EIF4E3, PLPP5, TPRN, ABCB10, MICAL2, FGD2, PI4KA, LSR, CXCL3, PRSS23, ZNF780A, WWC3, SPINT1, EGR2, KLRB1, QTMAN, DUSP23, TNIK, PPP1R12B, KLF9, CXCR3, TP53INP1, RGCC, ZNF831, SEZ6, CCDC146, GBA2, NOD2, ZNF586, ARHGAP19, CHRNE, ZBTB18, TBCD

Column: pcbi.1010761.s009.xlsx-Epi_GEMs-V4935
Genes (42): NPDC1, PTBP2, XYLT2, PDE4DIP, IL11RA, SWSAP1, PPM1L, KLRC1, FCHSD2, ATP5MGL, FGFBP3, SIK3, NRG1, PPP3R1, NBPF15, VIPR1, GPR15LG, TTLL4, FAM13C, SH3BGRL2, MIDN, PDE2A, SRD5A3, TMEM255B, CWF19L1, NPC2, GPX3, ZNF740, FAM228B, STRN3, DOCK11, CYP24A1, KCNN4, RBM47, CD6, KLRD1, SPEF2, LTB, SLA, MMP25, MAP1A, ZNF559

Column: pcbi.1010761.s009.xlsx-Epi_GEMs-V4936
Genes (44): FGD3, LPCAT2, MMEL1, B3GNT7, KCNMA1, PCNX2, PNPLA6, ZC3H6, PTGS2, MAP3K7CL, RSAD2, LMNB1, DGKD, GMPR, KYAT1, ENPP4, CD72, FCER2, CLDN15, AGO4, TTC31, OSBPL11, GPR68, GPX2, ANKRD36B, ARMCX4, ADIRF, SCO2, USPL1, FBLN2, COL4A1, ANKAR, SOX9, ZCCHC8, RIN3, TMEM229B, POMT1, SAMD3, SERPINB2, SHLD1, PPP1R14A, MAST4, AKAP10, SOWAHD

Column: pcbi.1010761.s009.xlsx-Epi_GEMs-V4937
Genes (42): ARHGEF6, RGS18, H1-4, GLUL, IL13RA2, DOCK11, TET3, SEL1L3, CLMB, SERTAD2, VCL, NTNG2, LIM2, CLASP1, TFE3, ITK, SWAP70, CHML, CNKSR3, KMT2B, MEOX1, TAF4, LMBRD2, HYPK, UBE2G2, CCDC159, TMPRSS11E, TNFAIP2, RARA, PAQR7, PHF8, SEMA6A, IL1RN, ACAA2, MTMR3, ZNF586, HPS4, ZNF510, ESR2, LPGAT1, SNX22, MYL5

Column: pcbi.1010761.s009.xlsx-Epi_GEMs-V4938
Genes (39): ATP8B2, STK26, LRP1, ATP7A, LIMD1, GDF11, SAP25, SERPINB8, SHPRH, FRMD4A, TMEM107, RAB11FIP4, ZNF624, PRG4, PCYT2, BCL2, HELLS, PPIF, CXCL5, NCF1, LHFPL6, SLC7A6OS, TGFBR3L, EP300, LYRM7, ZNF845, RBL1, ZNF41, BTAF1, ANKH, P4HA2, ZSCAN12, ZNF80, RDH5, CKAP4, ARL8B, CLCA2, ZNF595, PDE6B

Column: pcbi.1010761.s009.xlsx-Epi_GEMs-V4939
Genes (45): TMEM140, MBD6, TLR2, MYO15B, CENPW, SPRR2F, CD2, TIAM1, SPTLC2, ARHGEF37, HEATR3, ADAM19, R3HDM1, PTCH2, MINDY1, ITGAM, BAG3, TMTC1, UCN, ZNF319, EPS8, LPAR5, ZNF841, MAN1C1, COL5A2, LRFN1, TCF7, CD3G, RBM43, CBFA2T3, NXPH4, GDF10, FKRP, CAMTA2, STAM, FUT7, PRDM15, REXO1, TEP1, DCTN4, H4C3, C10orf95, ANKS1B, AKAP11, RGCC

Column: pcbi.1010761.s009.xlsx-Epi_GEMs-V4940
Genes (42): FZD10, SPINT2, SPON1, TXNDC16, CD5, ERO1B, ZMAT3, UBR2, OSBPL5, S1PR2, ARHGAP26, RNASEL, POLR1F, PLEKHB1, LIPT1, ZFP30, RHCG, GTF2H2, VPREB3, FIG4, RBM43, RCN3, TGFBRAP1, ACSL4, CCL21, NCF4, IDE, CLCN7, TMPRSS2, LRRC15, ZFAND4, IL2RA, PASK, PDGFRL, TDO2, ATP9B, FLVCR1, NEDD9, ME2, TNFSF13B, CASP10, TMCC3

Column: pcbi.1010761.s009.xlsx-Epi_GEMs-V4941
Genes (45): RUBCNL, CPEB4, ACYP2, HMGCR, AGAP2, NKD2, MAOB, TMEM106A, FHOD1, INTS8, NREP, CD55, ZNF75D, CHERP, GAPT, BLTP3B, PATL2, PLPP3, OTUD3, EIF4E3, BAMBI, EXD3, PEX6, GDPD5, BCLAF3, MPHOSPH9, CARMIL2, TRANK1, BCL11A, GOLGA7B, PLEKHN1, PLCH2, ZCCHC18, TET3, SLC2A3, PRMT2IP, MT1G, PRDX1, ANKRD28, MAGEH1, EGFL7, IKZF5, AP3S2, PELI3, TRAF6

Column: pcbi.1010761.s009.xlsx-Epi_GEMs-V4942
Genes (42): FAXDC2, GNA15, GDF15, MAP3K14, KIF20B, SLF2, PELI2, APPL1, FBXL17, ZNF432, TIRAP, COL9A3, NBPF20, MIS18BP1, GREM1, FLT1, ZNF410, PTMA, GGT1, OSBPL5, PCIF1, BOD1L1, HDDC3, MSC, COL4A2, PCNX2, ZCCHC7, ZNF141, ZNF628, MEX3C, HVCN1, TMCC1, TTC22, DTNBP1, APBA2, LIPH, AXL, BASP1, ATXN1L, SEMA3B, TMEM176B, MIA2

Column: pcbi.1010761.s009.xlsx-Epi_GEMs-V4943
Genes (40): MR1, WWP2, MT1G, EGFL6, CMIP, VPS50, PRKAR2B, ZC3H10, ACTR3B, SLC14A1, DSTYK, HERC2, ZFC3H1, COQ7, TRMT2B, TCAP, SAA2, STAG3, CEP128, NPEPPS, SLC26A2, EIF2AK3, RAB29, ZNF799, KLHL3, ZNF169, ID2, ANXA1, CXCL1, NR5A2, ZNF2, TET2, EP300, KLRF1, KRT13, FAM193B, CDCA7, CDHR3, ARAP2, LYL1

Column: pcbi.1010761.s009.xlsx-Epi_GEMs-V4944
Genes (42): GPRASP1, CNKSR3, FLVCR1, SLN, METAP1D, MMP11, HIP1, ZSCAN26, PLEKHG2, ZXDC, ETV6, EBF1, TAPT1, ZNF552, SLC38A9, AURKB, KLK8, SIRT1, ZMAT1, RBP1, AKR1C1, NIN, ENG, FRZB, C2orf69, ETFBKMT, PLCE1, DRC8, ZNF780B, HFE, MGST1, ZNF324, SORD, MIOS, TRMT2B, PLAU, HDDC3, CLDN14, MAN2B1, TAGAP, SBSN, FN1

Column: pcbi.1010761.s009.xlsx-Epi_GEMs-V4945
Genes (41): KLRG1, CYB5R5, MAPK8IP3, CA11, ZNF780B, FRY, ZNF836, ZBTB40, WDR89, CLSTN3, GNB4, TMEM181, C1QB, KCTD7, TUBB, MAML2, TMEM182, FILIP1L, ATOSB, PTPRN2, LRIG2, WBP2NL, SRGAP2B, SPIN4, ATG9A, SATB1, FEZ1, POGK, KBTBD11, MOAP1, CPQ, MVB12B, PRR12, PDLIM5, TKTL1, ZNF784, IRAK1, LY75, S100A16, BCDIN3D, FBXL4

Column: pcbi.1010761.s009.xlsx-Epi_GEMs-V4946
Genes (41): KPNA5, FYCO1, SLC9A9, USP24, KIF19, CSF3R, KLRF1, SRPX, LAT2, PIDD1, ZSCAN18, CLASRP, EDEM3, MT1X, TRERF1, RECK, DKK3, ENGASE, GNA15, CLDN15, SIDT1, LBH, MED26, ARK2N, TBC1D4, SRGAP3, KPNA2, CSRP2, ACSL6, AP3S2, PHLDA2, FBXO32, MOB1B, DEGS2, GSDMB, ZNF83, PTP4A3, CSF2, VCL, DISC1, LIMA1

Column: pcbi.1010761.s009.xlsx-Epi_GEMs-V4947
Genes (43): CRACR2A, RFXAP, RDH13, CLIC3, UVSSA, AP3M1, VPS50, CCDC159, ASNSD1, JMY, ZDHHC18, QTMAN, SLC17A5, DYRK1B, PID1, GJA4, BCL9L, RAB9A, MAN2B2, NDRG2, GCHFR, CHIC1, ARMC2, SERPINB9, NMUR1, PEAR1, MAPDA, CWC22, NFKBIA, CFB, ZNF747, PRPF18, MTHFSD, LDLRAP1, USP49, FANCA, WBP2NL, CCL3, PRKCE, MGST2, ZBTB22, SRRT, CLIP4

Column: pcbi.1010761.s009.xlsx-Epi_GEMs-V4948
Genes (45): FAM13B, PF4, IFI44L, NBEAL2, ALDH1A3, PIAS3, DOCK5, DNHD1, CXCL5, COL4A1, SAA2, APOBEC3F, MAP2K6, RUNX2, SLC2A13, TIE1, MAFF, COL8A1, POFUT4, MYH11, DEFB4A, PARP4, KLRB1, AXIN1, INHBA, TMEM143, GALT, ETFBKMT, ZNF606, DMXL2, RABEP2, NOMO1, KCNQ1, ID4, PLEK, B3GALT4, OCLN, TSHZ1, PDZD8, FCRLB, SLAIN1, P4HA2, PLXNA3, GABRP, ZNF263

Column: pcbi.1010761.s009.xlsx-Epi_GEMs-V4949
Genes (38): FAM193B, NCOR2, BMAL1, BORCS6, SPRR2A, ZNF775, ATG2B, FCRL1, TASOR, TRPV2, C21orf91, CDCA7, ZXDA, XPO4, TBX1, TRIM33, LILRB1, ARHGAP18, LAMP3, RHPN1, GNPAT, TNFRSF9, INTS6L, CBL, TGFBR1, SMAD4, SLC12A6, TNRC6C, ZBTB40, GNG7, HEY1, DTX3, IRF5, SYNPO, TRMO, SLC25A38, PGBD4, DOCK5

Column: pcbi.1010761.s009.xlsx-Epi_GEMs-V4950
Genes (41): THRA, P2RX5, PLEKHM1, OSBPL7, GEM, WDR27, ADGRG3, VPS11, ZBTB10, AKTIP, PLAC8, PTMA, APOOL, STXBP2, SERF1A, DENND1B, NEXN, ZNF552, KIF13B, ZNF879, CCL3, EFHC1, ADCY7, PIAS2, G0S2, CLDN7, UNK, PDE4DIP, SLITRK4, CD69, GZMB, ULK2, KRT17, STAT4, GSR, ACSL4, CRCT1, NR4A2, POLG2, ACKR4, SLC43A2

Column: pcbi.1010761.s009.xlsx-Epi_GEMs-V4951
Genes (36): CD96, CPEB3, CFL2, LAMP3, TBC1D5, NOP9, EIF2AK3, MFAP2, PYROXD2, HILPDA, GLYR1, TUBA1B, SDCBP2, ZNF100, NLRP1, KCTD7, TDRD7, PTBP2, LMO7, PDGFRA, CD68, KCNA3, TMEM191C, C2, CD1D, FOXJ2, C6orf136, SLAMF7, SEMA4F, NRG1, MRPL1, NOL10, TKTL1, SDR42E2, VMAC, SULT1A1

Column: pcbi.1010761.s009.xlsx-Epi_GEMs-V4952
Genes (37): CEBPA, STARD9, NXPE3, KIAA1143, FEM1A, PCDH9, CEP295, PDLIM3, ZNF675, ZNF284, ZBTB40, HIC2, ZNF524, TSPAN7, ALDH5A1, STC2, WWTR1, HDDC3, THAP6, BIRC5, ZNF296, LRRC8B, CD38, TTC7A, EGR3, TUBA1C, SOD3, RNF122, FHIP2A, NEU3, ANKRD36B, SLC6A14, HRH2, RBM27, NLRC4, BACH2, SLC2A6

Column: pcbi.1010761.s009.xlsx-Epi_GEMs-V4953
Genes (40): ITPK1, FAM174B, ZNF641, ZSCAN9, XYLT2, TRIB2, INPPL1, COL15A1, UPP1, ACAP3, ZNF589, ZDHHC1, FANCB, MLKL, UBE4B, TIPE2, ALDH3A1, ABCA4, TSGA10, CD72, TIMP1, SLC25A44, ZBTB39, PTPRN2, ITGAM, LMBRD2, RUFY1, UCHL1, APLN, OMD, HERC2, TCF7, AGR2, SH3BGRL2, ACTG2, TAS2R4, DXO, PGGHG, TNXB, AREG

Column: pcbi.1010761.s009.xlsx-Epi_GEMs-V4954
Genes (44): SP140, BCOR, TMCO6, IL1B, AMFR, KIF20B, ANGPT2, CD55, PSMA6, FANCB, RCN3, ITPRID2, KCNN4, SELL, NR4A2, ZNF234, DOP1B, SH2D1B, CCL8, IDO1, SHROOM4, KLF7, EIF5AL1, CXCL9, GPR155, PHKG1, RCOR1, NAA16, CLIC3, CNBD2, FCGR3A, PRSS27, POLR2A, CHM, DSTYK, NPIPB5, ERCC6, COL6A3, ZNF529, ATF7IP2, LIF, CYB561D2, ERMAP, MEST

Column: pcbi.1010761.s009.xlsx-Epi_GEMs-V4955
Genes (43): GPR27, UXS1, ERO1B, COXFA4L2, TRIM52, MICAL2, SPATA6, CIART, ARAP2, FCHO1, CBL, ME2, SLC25A42, KANSL3, ZBED4, RCAN1, DENND1A, VIPR1, TKTL1, NIPBL, PPIF, F8, GIPR, RADX, TLR7, ENPEP, FLOT2, DNAJC16, ZNF253, PIK3R3, RGS1, AHNAK2, GNLY, LGALS9B, GMIP, GOLGA8B, IL2, ERAP1, S1PR3, RPL3, TIMP1, ADGRF5, ALG6

Column: pcbi.1010761.s009.xlsx-Epi_GEMs-V4956
Genes (44): HIVEP2, DISC1, FOS, XCL2, CYP27A1, SMIM1, PDE7B, SOD2, ZNF761, ZNF506, DGKD, TMEM200A, FRYL, SHPRH, NOTCH3, KIR3DL2, TNIP3, FOXP4, BRAF, BOD1L1, APOBEC3F, TBX1, IKZF3, TRAPPC5, ZFYVE16, KCNMA1, ZNF699, NEIL1, SLC35A1, TGM1, CCR10, SETDB2, SUPT3H, FCGBP, TSHZ3, SLC49A3, ADARB1, RNF168, NOXA1, CHSY1, STC2, ACSS1, MGST2, VHL

Column: pcbi.1010761.s009.xlsx-Epi_GEMs-V4957
Genes (44): DOCK11, RNASE7, ANO6, MTF1, APOL3, IL1B, LAIR2, USP22, THSD1, ACTG2, PAN3, ACBD4, FAR2, SPARCL1, IGF2R, CALML5, MYO5A, PPIL2, PHACTR1, ZNF783, TLR6, KANSL3, CPQ, HOMER1, RRAD, FBXO41, IDO1, MAP3K14, CRACR2A, THY1, USP6, ANPEP, VPS13C, KLHDC4, PFKFB4, TMEM192, GCA, ZNF316, LUM, ZNF383, SMOX, RNF14, MRNIP, DCN

Column: pcbi.1010761.s009.xlsx-Epi_GEMs-V4958
Genes (45): CNTNAP3B, INTS8, PGGHG, PLXDC1, NHSL2, C12orf60, E2F5, IL17RA, MTFP1, MAU2, ZNF564, MAD2L1, TPM1, RPTOR, MLLT3, MIDEAS, HSPG2, CLEC11A, CDC42EP4, CCDC18, RAD51D, MT1X, IRF8, RIPK3, ZNF350, SAMD4A, CCL19, ZC3H8, SFRP2, ESCO1, NUAK1, FDXACB1, PRDM1, WDR7, ANKRD44, TC2N, ST3GAL5, ENC1, HOXB3, ZNFX1, USP51, TGFBR3, RNF39, CLDND2, BCLAF3

Column: pcbi.1010761.s009.xlsx-Epi_GEMs-V4959
Genes (38): BCL9L, C1orf174, IL4I1, FXYD3, KCNMB3, TMT1A, ARHGAP19, SPTLC2, ZNF570, CLEC4E, KRT81, EPHB6, CCL3, NPEPL1, FDXACB1, LILRA2, FYCO1, TAF6L, ZCCHC18, MXRA5, TBC1D4, BICC1, RBM45, ZNF773, BORCS6, APBB3, P2RY11, CLSTN3, RELL2, ARMCX4, UBR2, PIDD1, SERPINI1, PLXNA3, DCP1B, PARD6B, AGR3, S100A16

Column: pcbi.1010761.s009.xlsx-Epi_GEMs-V4960
Genes (40): C17orf67, OGG1, ARHGEF40, DAGLB, TRANK1, SETBP1, LAMA4, ARL4C, MAP3K7, MYLIP, ACKR1, ZC3H7A, TMEM140, HELB, PLCG2, SESTD1, C5AR2, DCAF15, C1orf21, SMIM22, DPP4, PCDH9, TUBGCP4, CD27, KCTD12, INTS1, ZNF397, SH2B1, SAMD4A, PLPP1, CD79B, ANKRD36C, MOAP1, ACSM3, AGAP6, NIBAN1, MAN1A1, FZD3, FNDC3A, TCAP

Column: pcbi.1010761.s009.xlsx-Epi_GEMs-V4961
Genes (40): NCAM1, FGL2, SLFN12, CUL9, DLG4, TAF1C, PPP1R3B, ZNF385A, EGR3, ZNF747, C3, CA13, LIPH, ZNF280B, SLC8A1, ID3, STXBP6, SH2D3C, IVL, FCHSD2, CLEC16A, EFHC1, PCED1B, C19orf38, TDP1, MAN2B1, RAB1B, PDE6B, PGLYRP2, NAIF1, KIR3DL2, IGFBP5, SMCR8, ZNF628, SLC31A2, SPN, ORAI2, SAMD4A, EIF2AK3, BRD3

Column: pcbi.1010761.s009.xlsx-Epi_GEMs-V4962
Genes (40): MAP3K10, STX1A, NHLRC4, XYLT1, ERP27, TPCN2, DUSP10, USF1, SAMTOR, KRI1, ACADSB, CXCL17, F8A1, GREM1, CUL9, MED13L, AGAP4, CLN3, LPAR6, PTPRO, PARD6A, ARHGAP12, ZBTB39, SPOCK2, CRIM1, NRP2, GOLGA8B, NCF4, CD226, FBLN7, IGFBP2, NDST2, ITCH, ZNF48, CYRIA, YPEL1, L1TD1, NDOR1, GASK1B, BTN3A3

Column: pcbi.1010761.s009.xlsx-Epi_GEMs-V4963
Genes (44): CHD1L, DKK3, LAMP3, PPIC, ITM2A, ABCA2, SPATA2L, D2HGDH, SETD2, CXCL2, SLC2A3, POMT1, ZNF461, SOD3, FBXO41, CLDN7, GABRP, CHN2, MROH8, GDPD5, ZNF142, CCDC136, ZNF248, ARSB, ZNF385D, TMEM135, ARMC5, PABIR3, MRPL1, MAL, AP4S1, CD8B, CYP24A1, PSTPIP2, PTGDS, INTS6L, RIC1, ELMO2, RAPGEF6, TOP2B, OTUD3, KLRB1, LOXL2, PRR12

Column: pcbi.1010761.s009.xlsx-Epi_GEMs-V4964
Genes (42): SNN, CISH, SIN3B, SNX14, SCEL, SLPI, TDO2, SMOC2, HBA1, SBNO2, HSPG2, ERP27, EVI5, ZNF665, PCSK5, ALG13, PRRT3, PLAAT2, TGFA, ZNF92, RIGI, RHCG, SOX2, CYRIA, MBTD1, LYRM1, RFFL, VAMP1, BCL9L, DHRS9, CWC22, PIK3CD, CRY1, ZNF287, BORCS5, SLC30A4, CXCL14, XYLT1, FYCO1, ZNF350, RGS5, RORA

Column: pcbi.1010761.s009.xlsx-Epi_GEMs-V4965
Genes (39): CXCR2, MRPL38, NUP160, C11orf96, MSRB1, NOTCH2, INO80D, ZNF91, PMEPA1, FABP4, SYT5, SPP1, ABCB1, GDPGP1, PAQR7, FOSB, ADAMTS6, EPB41, SLFN11, MINDY1, SEMA3A, CLK2, ULK1, LGMN, ABCC10, AGAP6, COL11A1, KLHL2, VSIG1, CFD, OMA1, THBS2, COL6A3, AP1G2, CXCL14, HS3ST3B1, IPO8, LPAR5, CACNB1

Column: pcbi.1010761.s009.xlsx-Epi_GEMs-V4966
Genes (42): C2, RCN3, SPINK2, WDR89, ARL4C, CD1A, GIPR, IGFLR1, SDC4, CLK2, KIR2DL4, FICD, CYP3A5, FEZ1, SH3YL1, AZI2, NBPF15, PELI3, SPEF2, TUBE1, SPIN2B, PROSER1, STIM2, TUBA1B, CIITA, CPT1A, ZNF561, GAS6, KIF20B, TCP11L2, CCL7, SP140, ZBTB14, STAU2, SNX30, ACSS2, BLM, RDH11, CCNA2, PAEP, CLCN5, DKK3

Column: pcbi.1010761.s009.xlsx-Epi_GEMs-V4967
Genes (41): SGMS2, ALDH1A3, LIMD1, HRH2, DYRK1B, TXNDC16, RNF39, FSTL1, DENND1A, CDC14A, CIDEB, LIN7A, TUBA1C, GNLY, FCGR2B, SCN1B, CCL19, ADNP2, LMNA, SZT2, RFX1, BACH2, ZNF761, SLCO4A1, SH2D3C, APLNR, CCR7, KLK1, MR1, ZNF331, ZNF362, DENND6B, ACSF3, S100A11, ACCS, MXRA8, APLN, DENND4B, LYL1, IL1A, NBEAL2

Column: pcbi.1010761.s009.xlsx-Epi_GEMs-V4968
Genes (41): FCHO1, LGALS9B, PTAR1, GPATCH1, TBX1, TSLIG3B, LY86, PGLYRP2, KANSL2, PLAG1, GAS1, NRP1, LAT2, SETD7, DYSF, BRD1, C18orf32, B3GNT5, ZNF41, FAM228B, BANK1, SMARCD3, LTB4R, RAB33A, ZNF302, CBFA2T2, PIEZO1, AGPAT3, TNFRSF13C, MBD6, TCEANC, ITPK1, DUSP2, MFAP5, BMAL1, SLC60A2, RSAD2, ASPN, ACADSB, ANKRD55, JUN

Column: pcbi.1010761.s009.xlsx-Epi_GEMs-V4969
Genes (42): GADD45A, BEX4, CYTH3, SMAD1, LCORL, INHBA, E2F5, ZNF669, CNNM3, F3, CISH, NVL, SYTL3, CCNYL1, AMTN, TEP1, PIF1, MYL5, SRGAP2, TENT5C, ST8SIA4, RGP1, ZBTB40, CCL13, AP1AR, EPB42, NEK5, CD2, CES4A, RASA2, RABGEF1, GPR82, USP38, IKBKE, KIAA1958, OSBPL5, CNOT6, SEMA4F, VCAM1, GPRASP1, FSD1, ZNF689

Column: pcbi.1010761.s009.xlsx-Epi_GEMs-V4970
Genes (42): AVL9, RPS29, MROH8, KLHL15, HELB, NOMO3, ZEB2, EPHA4, PLAG1, USF1, CHST15, SYNE1, GPAT3, ZBTB26, TIGD7, PUS10, PTPRG, ATF3, TUBE1, ARHGEF11, CCDC50, HBEGF, CCL4, RAMP1, ARSB, GRN, ITGAX, BNC2, KRT78, EDEM1, PCBP3, BICD1, ULK4, NPHP3, SMARCD3, RARRES1, TMEM192, HELQ, KRT80, MCTP1, GPR132, TNNT1

Column: pcbi.1010761.s009.xlsx-Epi_GEMs-V4971
Genes (43): SPAST, ZNF814, ZBTB25, NOTCH3, MFHAS1, VPS13B, DENND4A, MIGA2, ITGA6, ADAMTS2, CPA5, E2F3, ATP6V1E2, USP38, SLC1A7, ZNF429, P2RY10, NOP9, TENT5C, GTF2IRD2B, CPVL, EREG, ACAA2, STEAP1, PI3, ARMC7, SNAI1, ELF4, VPS13C, HMG20A, APAF1, ZNF385A, ASNSD1, HGSNAT, FDXACB1, OSBPL5, CXCR5, RHOQ, AP1G2, BMF, CCDC144A, ZNF276, A2M

Column: pcbi.1010761.s009.xlsx-Epi_GEMs-V4972
Genes (43): MMP9, HINFP, MMP10, PIGM, CLEC11A, BLOC1S3, TAPT1, LBH, HERC6, RAPGEF3, BRD3, RUBCN, ZBTB40, HAS2, LILRA2, SLFN12, KCTD7, LRCOL1, ZNF410, INKA2, FMOD, TXNDC16, PRCD, ZNG1B, TOR4A, SUPV3L1, ZNF80, ISLR, FBXL17, ZNF37A, ZBTB10, DNAAF1, SPINK6, MCM3AP, ZBTB7B, PTPRE, MYOM2, NSG1, TPPP3, ZNF91, STC1, PEX39, FHIT

Column: pcbi.1010761.s009.xlsx-Epi_GEMs-V4973
Genes (39): BTN3A3, UCHL1, EXOC8, ZNF395, GPR82, NPHP3, CCDC3, YOD1, FUT8, TEP1, CST3, RGS1, FOSB, LTB4R, LAMA4, FAM76B, ECM1, B3GAT2, CLDN14, FOXK2, BNC2, WDR83, ZBTB34, KLRC1, TMX3, MMP10, CDH11, WFDC2, PRF1, H2AX, FUT4, TSHZ1, BMF, MMGT1, TNFRSF18, FRMD4A, IL26, ARID1B, TIPE2

Column: pcbi.1010761.s009.xlsx-Epi_GEMs-V4974
Genes (42): TRAPPC5, DUSP28, ASF1A, SLN, CIDEB, PADI2, TGFBI, DUSP6, PLB1, NPIPA1, SELENOM, LRRC8D, LRRN3, ABHD18, OSBPL5, FIG4, SLC7A6, MAP3K7CL, TUBA1B, PHLDA1, IL7R, RFX1, NBPF20, ABCD4, RABGAP1, RAPGEF2, RAPGEF6, MACIR, TBC1D5, LGALS7, ZNF615, UBOX5, MTF1, SPOCK2, GSTA1, AGAP4, GPX1, L1TD1, NBPF3, ZNF529, ZNF10, ARK2C

Column: pcbi.1010761.s009.xlsx-Epi_GEMs-V4975
Genes (40): ZNF551, SKIC2, FHIP2A, ARPIN, ZNF484, PTGES, EPG5, ZNF25, SLC51A, SEC31B, CBX7, FAM8A1, FUT4, ZNF28, SLFN12L, BDP1, MMP12, F2R, CHML, DLG4, TRIM39, HSPA1A, SLC25A38, SLC18B1, CHFR, DSE, BCL6, ERMN, TPSAB1, ZNF468, FCRL6, TPK1, RASSF2, MX1, AXIN1, NAA40, POC1B, MMP9, TRIM4, ECHDC2

Column: pcbi.1010761.s009.xlsx-Epi_GEMs-V4976
Genes (43): YPEL1, TFPI2, PHKG1, DCP1B, PLEKHA2, ADNP2, TGM1, STRADB, DKK3, TASOR2, PARD6B, TNFRSF10D, KIAA0040, PLAUR, ZNF345, CNNM3, LIMD1, DXO, TBL1X, MS4A2, TSPOAP1, P4HTM, IFFO1, SOD3, AGFG2, KLRK1, CHML, ZNF83, VCL, PIKFYVE, AQP3, COL5A1, DEPDC5, HTRA3, PLK1, DUSP1, HDAC4, FXYD7, ARSG, CNN3, CCDC152, ZNF814, RUBCNL

Column: pcbi.1010761.s009.xlsx-Epi_GEMs-V4977
Genes (43): TENT5C, FTH1, ZNF566, POGZ, NEK4, GPR183, SLC15A4, FADS3, CEP128, STK32C, TFF3, EPC2, ZSWIM8, TMEM191C, BRPF3, SLX4, PRKAR2B, SPMIP8, GBP5, SFN, KRT4, AGL, APOBEC3D, EXOG, RFX5, LDLRAP1, GFOD1, TSPAN7, IL33R, ITK, HERC1, SPRR2G, TBC1D9, CDA, TRIB2, SESN3, CACNB1, ARK2C, IVL, KRT6C, CAPN10, GPA33, LAPTM4A

Column: pcbi.1010761.s009.xlsx-Epi_GEMs-V4978
Genes (45): PTGS2, ACSL6, PIF1, PPP1R14A, H1-3, FFAR2, GCNT2, FMO4, REV3L, ZBTB10, SOBP, GATA3, DDHD1, KLF2, METTL18, DUSP16, F3, PABIR2, RALGDS, LILRB1, SLC38A7, MTERF1, SLFN13, FKRP, GADD45G, RELCH, SMYD4, SIRT1, GJA1, C5orf63, ZMIZ1, CNBD2, NBPF20, SLC45A3, CST7, CD6, CHD8, S100PBP, ZNF92, KRI1, UQCC5, NLRP3, PRKAB2, DUSP5, ALOX5

Column: pcbi.1010761.s009.xlsx-Epi_GEMs-V4979
Genes (40): AMZ1, ABRAXAS1, GNB4, DENND1A, TPSB2, IPMK, ING5, MLKL, FAM117B, TTC31, ZNF302, PHLPP2, GADD45A, CDH23, NPRL3, ZNF845, WNT10A, MYBL2, XRCC4, AGO4, AGER, CHSY1, ZNF383, HAGHL, HERC5, ALPL, DENND4B, SYT15, RCSD1, PTGIR, FAM169A, PLA2G7, PHTF1, CRY1, DIP2A, CCDC7, PTBP2, IL36RN, AGMAT, KRT1

Column: pcbi.1010761.s009.xlsx-Epi_GEMs-V4980
Genes (46): CHERP, SFRP1, ITPK1, MCOLN1, H2BC15, RSAD2, CCR6, FASLG, NAPEPLD, JDP2, GALNT11, TUBB2A, IRAG2, MCM9, LY86, CCDC14, MAP9, ARRDC4, COL1A1, F8A3, ARSB, ARHGEF40, GPRC5A, CTSG, RHOJ, TRIM11, GIPR, SMOX, DGKD, C17orf67, SPON1, KLHL15, RBM33, TAF8, EZH1, HACD4, PRR4, POLR2J2, KLF16, USP12, KAT7, PIK3R1, MAP4K2, CHIC1, INPP4B, KCTD12

Column: pcbi.1010761.s009.xlsx-Epi_GEMs-V4981
Genes (40): GATA3, SLC2A1, SMIM5, NEU3, TMEM120B, H2AC20, ZC3H10, TECPR1, MYL9, PIKFYVE, MACC1, TM6SF1, ZNF845, TXNRD1, KLRC2, SF3A1, ZNF611, DOCK9, PRSS8, ZNF875, FAM25A, LRRC26, RGS16, NCDN, ZNF493, ENO2, ZNF821, XRRA1, HDAC4, ACLY, SLC2A3, HELLS, FDXACB1, RFX3, KPNA5, RGS13, SULF1, TDP1, MDK, RRAGB

Column: pcbi.1010761.s009.xlsx-Epi_GEMs-V4982
Genes (38): EPB42, ARL17B, PLEKHO2, PIF1, BEX4, RAD51B, MAFF, ASS1, CHN1, HTRA3, TLR5, MROH1, TGFBR3, ZNF225, ZNF528, ST8SIA4, KIR2DL1, ITGA2, PKIB, KLF16, SLC45A3, TMIGD2, POFUT4, MX1, CNBD2, CLMB, ZNF626, ZSCAN12, RXRA, CTSG, XRRA1, CPAMD8, SAMD10, KLF5, RANBP6, ZNF287, RNF135, ARSD

Column: pcbi.1010761.s009.xlsx-Epi_GEMs-V4983
Genes (41): PTER, PCNX2, SLC39A8, PPM1M, CEBPA, RASSF6, CENPW, ENC1, RRAGD, SETBP1, SEMA3A, C1QTNF3, ST8SIA4, NCCRP1, CXCR3, MLH3, BTLA, LRRC27, MMRN2, PGF, HSDL1, PPP1R12C, FBLN1, CCL28, FSCN1, MCOLN1, ARHGAP29, SLFN12, NUDT7, FAM117A, FAM25A, SPIN2B, PRKCQ, RPL23A, PRXL2A, MNMIP1, INAFM2, ACOX1, TIRAP, DUSP10, RNASE7

Column: pcbi.1010761.s009.xlsx-Epi_GEMs-V4984
Genes (40): NUSAP1, RNF144B, PLCB1, MON2, GNG11, VPS8, FOXJ3, FMOD, PPM1M, MAN2A1, SPIN2B, P2RY11, CRYZL1, PGM2L1, WDSUB1, ZNF230, ACP3, POLI, SLC23A2, KRT80, SLC2A11, RRAD, PHC1, LAG3, CCND2, PIEZO1, LMTK3, MKI67, IP6K1, IL36RN, SWAP70, STAG3, PRSS27, RGS3, MCF2L2, FXYD2, HAVCR2, UBXN7, OCLN, TNNT3

Column: pcbi.1010761.s009.xlsx-Epi_GEMs-V4985
Genes (36): AARSD1, GCNT4, FUOM, ARHGAP19, TP53INP1, OSM, DOCK9, TRIM35, GNG11, DENND1A, RIN2, SNAI2, PIK3CD, ZNF25, NPIPA1, ZNF10, DHX37, CNTNAP3B, GZF1, SERPINE2, ITPK1, L3MBTL3, RIN3, TARBP1, IL13RA1, ZNF76, GPR171, PRR5L, YBX3, PLAGL1, COL1A2, TNXB, ZC3H12D, RPS6KB1, ZNF844, S100B

Column: pcbi.1010761.s009.xlsx-Epi_GEMs-V4986
Genes (42): SPATA20, KDM5D, H4C5, MAST3, GASK1B, LAMB2, TRIM46, TANGO6, ABCB10, KRABD2, ADGRG5, GPD1L, NAALADL1, PLPP3, CASP10, DLEU7, PCDH12, NHERF2, SDC2, KLHL27, CST3, F3, C1QTNF3, EGFL6, F8, CD69, CPE, NRP2, ZNF141, ALDH5A1, PHLDB3, PAQR3, TENT4A, LGALS1, SLC26A11, PLEKHH2, ACOT4, FABP3, ZNF256, SUPV3L1, AKR1C2, CCL5

Column: pcbi.1010761.s009.xlsx-Epi_GEMs-V4987
Genes (42): TLR2, RASSF4, PIK3C2B, QPCT, CEP78, TBC1D5, SDCBP2, CHD7, ARRB1, NOTCH4, ZFP30, ZNF281, MUC16, ANKRD42, P2RX7, DPF3, HCAR2, CPEB2, LPAR2, NFYA, ZNF540, SLC26A11, PIAS3, OSM, COX7A1, ASPM, SLC25A24, NLRC3, NEU3, GSTA1, KRT18, TMEM88, DNAJC16, ST6GALNAC6, KLF16, FAM3D, ARHGEF26, MMP9, NEK9, FMOD, CD7, ULK4

Column: pcbi.1010761.s009.xlsx-Epi_GEMs-V4988
Genes (38): GALNT6, ACACB, NRGN, CEBPA, CDK5R1, JAK3, MRPL10, ZFYVE27, ZNF526, SNAPC4, FAM53B, ATG14, SYTL3, PCOLCE2, IFITM10, CD81, ZNF397, CEACAM1, GRB10, ZBTB38, UBA7, LEF1, ZNF510, CAV2, ZNF480, MS4A2, SLC4A7, ZCCHC18, CMTM2, LYPD3, SMG6, CD55, MAP1LC3A, ZNF426, MAP3K10, TMEM229B, TNFSF12, UPK1B

Column: pcbi.1010761.s009.xlsx-Epi_GEMs-V4989
Genes (42): APCDD1, ZNF264, TNFRSF10A, LMO2, ARMC7, GCNT4, ZBTB41, AP3M2, MTFP1, DMXL2, CYB561D1, FSTL1, ANKRD42, STAP1, EPS15L1, LRRC75A, LPL, CD248, PPP1R12B, CXCL12, ACYP2, ZNF738, GADD45G, ZNF669, DNASE1, PCOLCE2, ZNF236, GFI1, ADAP2, ZNF417, FBF1, ZFYVE28, CNST, CD69, TTC7A, GABPA, ECHDC2, WBP1, HFE, TLR1, SLC35E2B, ABCA2

Column: pcbi.1010761.s009.xlsx-Epi_GEMs-V4990
Genes (38): USP38, MAN2B2, CCDC88A, ARSD, TTF1, TNFRSF18, ZNF266, ITM2A, TBC1D19, KCNMB3, RGCC, PID1, GDF15, DSTYK, DENND4A, PRR7, HIRA, TRRAP, PELI2, ZNF467, APBA2, TCN2, CCNY, VPS45, MAN2B1, TUBD1, CHRNB1, TFE3, TENT5A, FCHSD1, IDNK, VMAC, MMP11, INKA2, S100A14, PTGIR, SPIB, SOX2

Column: pcbi.1010761.s009.xlsx-Epi_GEMs-V4991
Genes (44): ZNF10, MAN2A1, HERC6, PTGER4, TRIM5, SENP3, IQCN, GSTA1, H2AC8, LRRC27, HSPA6, PAPPA, ZNF783, CEMIP, DUSP1, TNFAIP2, ZNF514, MAST3, DDX10, DCAKD, ZNF524, ZNF780B, ETV1, ZNF589, MMP11, MAP3K3, RHEX, RAMP2, ELK3, KRT1, NMUR1, FBXO32, MMP7, LIN37, PAFAH2, ADAMTS9, RFTN1, SLC16A11, ZNF765, PARP12, ATMIN, PLXDC2, HMG20A, COX7A1

Column: pcbi.1010761.s009.xlsx-Epi_GEMs-V4992
Genes (37): GSPT2, TMEM144, ZSWIM6, WHRN, ZNF841, WNT5A, PLVAP, KLF9, FRMD3, ZNF550, DIP2B, FAM177B, TANGO2, GPRC5A, CP, UIMC1, IER2, EFNA5, ANKRD36B, ADCK1, TRIM52, CSF2, ANKH, TDRD7, CYGB, BICC1, APPL1, ZNF518B, SLC16A6, HYPK, PTCH2, EAF1, HPSE, SPIB, WDSUB1, CYB5R1, HPGDS

Column: pcbi.1010761.s009.xlsx-Epi_GEMs-V4993
Genes (38): SPRR2B, MAP3K14, MCPH1, ZNF41, BASP1, RAB33A, MKI67, TIRAP, AFF1, TMTC2, RGS5, PRKAB2, KRT13, ZNF571, CARF, GUCY1A1, GAS1, SGSM1, AHCYL2, OXNAD1, PHLDA1, CXorf65, RANGRF, RGS9, SLC1A7, APOD, CHUK, APBB1, RAMP2, PDZD4, DNAJC27, AMPD2, TBC1D5, SMAD7, RIGI, FST, COL11A1, CALML3

Column: pcbi.1010761.s009.xlsx-Epi_GEMs-V4994
Genes (40): DTHD1, GARRE1, DGKQ, ZNF100, SCGB1A1, KLF12, HCAR3, ZCCHC18, ITPR2, CCDC144A, TPD52, MCEMP1, FBXO31, ALDH2, XCL1, TAF4, TF, STIM1, CYYR1, TMEM41B, DENND6B, SHROOM1, PDPN, ZNF740, VTI1A, MESP1, PTPRS, TMOD1, ST3GAL2, NKD2, TMPRSS11A, AHCYL2, ZNF287, FKRP, NUP210, NFKBID, SNTB1, TRRAP, ALG11, SBSN

Column: pcbi.1010761.s009.xlsx-Epi_GEMs-V4995
Genes (41): EIF2AK3, MTMR6, ATP6V1B2, OTULINL, TNFRSF10D, FYCO1, COL5A2, ASF1A, SEMA6A, ICOS, GPRIN3, AGAP6, LTA4H, TLR1, CD24, IL11RA, LDLRAD4, CIC, MSRB1, SRGAP2B, TMEM176A, MMP7, MGST1, CX3CR1, CXCL5, NAF1, RIN3, EXOC2, ANKRD55, RGS1, PTHLH, PPP1R12B, SELENOO, ZNF701, ARHGEF15, SERPINB5, USP21, JHY, ZNF345, TBC1D24, SLC25A42

Column: pcbi.1010761.s009.xlsx-Epi_GEMs-V4996
Genes (39): PELI3, TIMP3, NR4A1, COL1A1, HERC1, CLSTN3, S100A2, TGFBR3L, SPARC, ZNF552, HSH2D, NRF1, SEMA4A, XCL1, GADD45A, ATP1A3, CARF, CRKL, TLR6, RASA4, COG1, GLMN, ZFP82, LTB, MTFP1, GGT1, DGCR6, GEM, GPAT3, SEMA7A, PCLAF, KSR1, SEMA6B, CCDC146, LDLRAD4, MPPE1, S100PBP, FGF4, CADM1

Column: pcbi.1010761.s009.xlsx-Epi_GEMs-V4997
Genes (39): VAV3, NR4A1, SWSAP1, ABCD2, SGSM1, RPA4, TCIM, WDR7, TBC1D14, RPS27, MSC, ZNF461, RUNX1, OAS2, SLC2A6, CMIP, LIMD1, FRMD4A, INPP4B, ADAT1, CDKN2C, FAM169A, HBEGF, INPPL1, ATP13A2, PDLIM1, PATL2, PTAR1, NAA16, LRRC32, IFI44, DRC2, BST1, XPO7, HEATR5B, NIBAN1, GMEB2, IL32, PLEKHH2

Column: pcbi.1010761.s009.xlsx-Epi_GEMs-V4998
Genes (39): COL12A1, RARRES1, SDR42E2, TIMP1, CPA3, COL18A1, SAMD4A, STARD4, PPP1R3E, SH2B2, CD96, PRSS22, FEZ1, BTK, SIDT1, MCM7, PABIR3, FAM8A1, TMCC3, A2M, MYL2, MILR1, PRR7, KBTBD8, RIN3, SPOCK2, ZNF292, ZNF200, PM20D2, IGFBP3, ZNF528, NLRP2, KLF16, ST8SIA4, SNX29, PRKACB, S100A6, PIDD1, PRKAB2

Column: pcbi.1010761.s009.xlsx-Epi_GEMs-V4999
Genes (39): CD247, PXDN, RNF43, IGFBP5, IRF2BP2, OCLN, ERCC6L2, VSIG1, SYNPO2, FBXW8, ITFG2, BBS9, OTULIN, SEMA3A, TCHP, PBXIP1, FAR1, C6orf47, SLFN13, FCRLB, RABGAP1, TTC7A, MMP10, NUDT17, ST3GAL1, TOP3A, SFRP4, SDC2, NOTCH1, KIAA0513, C12orf42, SIPA1L3, ATP8A1, CCL4, IRF8, MRI1, BACH2, NREP, FCF1

Column: pcbi.1010761.s009.xlsx-Epi_GEMs-V5000
Genes (45): DZIP3, TMEM260, NCR3, ZNF117, SLC25A45, FRS3, EXOSC6, CCDC80, CYBB, ICA1, ATP11A, TIMP3, ZNF251, PLPP1, SLC7A6, PBX4, STRADA, CLCN6, MICAL1, KLF11, VPS45, IQSEC1, PLBD1, VNN1, SLC15A4, HSP90AA1, ZCCHC24, SULF1, AFF1, ERCC6, PAN3, SEMA4F, BLTP3A, SGPP1, XYLT1, RABL2A, KLF9, PPP1R14B, ZBTB34, SRGAP3, PGM2L1, DUOXA2, CHIC1, GNA13, UTY

Column: pcbi.1010761.s009.xlsx-Epi_GEMs-V5001
Genes (40): ZC3H12D, RANGRF, PBX2, NEU3, INTS6L, CDKN2C, C3, LRFN1, GPATCH2L, RIC8B, CARNS1, RIPK2, IGFBP6, AKR1C2, SOX4, TCAP, YPEL1, ZNF529, USP49, ZSCAN25, SGPP1, KLRF1, PDE3B, FBF1, ALDH1A1, XYLT2, CNOT10, IGFBP3, SEMA6A, UBE3D, MRTFB, SEMA6B, WDR6, LCAT, AIF1, SERPINB9, CSF2RA, OLFML3, MIA2, ZFP30

Column: pcbi.1010761.s009.xlsx-Epi_GEMs-V5002
Genes (42): DSE, RCBTB1, RPRD2, ZNF776, PIGR, NT5C3A, TGFBRAP1, ERCC5, ZSCAN12, TNNI2, ZSWIM4, AQP1, TASL, MLLT11, LRRC37A2, LYPD2, NLRP1, MARCKSL1, MRPL38, EMILIN2, TLE1, SPIB, TAF4, PLXND1, IL4I1, SYNE3, ADAMTS10, MRTFB, PLEKHN1, CH25H, METTL15, RIPK3, MNDA, RGS3, CDA, RGS2, CLASP1, PHLDB3, RASSF4, CNST, KANSL1, TUBB6

Column: pcbi.1010761.s009.xlsx-Epi_GEMs-V5003
Genes (40): SAA1, NRL, TM4SF1, ASPM, KRT7, KCNK6, TNFRSF10A, CCNA2, ANKS3, KPNA5, CD68, POM121C, LHPP, BATF3, PTGS1, MR1, CD22, CTSB, ACSS1, SLC25A26, APH1B, LRG1, ZNF12, ZDHHC7, CYB561D1, CD160, HUS1, WRN, FSD1, RIN3, CEMIP, MIA2, LAIR2, ZNF654, MTMR9, CHIT1, LRRC75A, STS, BIRC5, RFX7

Column: pcbi.1010761.s009.xlsx-Epi_GEMs-V5004
Genes (41): EPAS1, TMEM33, GHRL, DENND4C, JADE1, GAS6, ZNF222, SPATA6, NMB, TSHZ3, ASB2, HEG1, RAB11FIP2, GLE1, LRG1, IPMK, PLCXD1, PTGIR, C2, ZCCHC2, PLXDC1, ZDHHC7, LAMC1, ARRDC3, CCL4, ARHGAP18, GDF11, TTC13, H1-2, OXNAD1, PLCL2, ARHGAP17, MTHFR, ITPRIPL1, PGBD4, ETV2, GALNT10, PRR5L, SMARCA2, ZNF500, DCN

Column: pcbi.1010761.s009.xlsx-Epi_GEMs-V5005
Genes (40): KCNE1, OSM, GPM6B, MAU2, SEMA4F, SCAMP1, GSTA1, ABAT, GNG4, COL15A1, OSBPL11, MTMR3, CPEB4, ADGRE1, SOAT1, ZSCAN25, SCG5, TSLIG3C, SLC2A11, C2CD3, ZCCHC7, THBD, PLAGL2, SZT2, METRNL, G0S2, CDC42EP4, SOCS2, TPCN2, TLR6, KLRD1, ZC3H6, TRERF1, ZNF790, ZNF682, PRPF39, SAA2, MIA2, MARCKS, OTUD7A

Column: pcbi.1010761.s009.xlsx-Epi_GEMs-V5006
Genes (46): GZMH, PCNX4, KIAA0930, ANK3, ARL4A, RPS3A, TTC38, PLBD1, TREM1, CAV1, CLASP2, ZSWIM1, PTPRE, TCAF2, ZNF595, HMOX1, MAN1A1, DDX10, SLC26A2, LST1, PCSK5, SPRY1, RHOU, PXK, ITPKB, LFNG, ACTA2, NPC1, ACP3, CDHR3, STAT6, AGAP6, EME2, CEP162, NATD1, ZNF836, MMP2, PMCH, TIPARP, ITPR2, PARD6A, P2RY10, BCL2A1, LMO2, ADAP2, ZNF587B

Column: pcbi.1010761.s009.xlsx-Epi_GEMs-V5007
Genes (41): ATR, SERPINB4, CMTM2, PPP1R3D, TAF1A, ODAD3, CENPT, FAM193B, KDM1B, ACSL6, AFF3, MIGA2, MRPL53, AMPD3, KIAA1328, FBP1, SCAF4, BRPF3, CXCL3, PYHIN1, AMT, CCDC88B, FGD4, PPM1L, EPCIP, IL12RB1, OBI1, BMPR2, OTULINL, FBN2, CBFA2T3, NOL4L, PARD6A, LCN2, CUL4A, HIP1R, ZCCHC3, GTF2IRD2B, ST3GAL6, AQR, SPIN2B

Column: pcbi.1010761.s009.xlsx-Epi_GEMs-V5008
Genes (37): DRC8, PCED1A, PECR, IL11, ZBTB25, KLHL18, EME2, LMO2, PIP, MAD2L1, ZNF708, SAMSN1, PNP, RAP2C, SNX9, ZNF169, ABCB10, SNCA, PI3, PIP5K1B, SH2B2, ZNF429, EPB42, ANGPT2, MIS18BP1, SLFN11, IGF1, PRKCD, PRKCQ, TNFRSF10D, ARK2C, TNS2, NTS, RIPK2, CYTH3, ULK3, ZNF654
